Paper: PMC9066942
Gene lists read by software from the paper's tables and supplementary files (Rummagene). Names were converted to human gene symbols, whatever the organism studied; row order is not kept.

Column: 12916_2022_2355_MOESM1_ESM.docx-0-Humangene
Caption: both the host and resident pathogens. Quality control was performed with the tool FASTQC [2**1**]  Additional file 1: Section S1. Extended Methods. Figure S1. (A): PCA of gene expression profiles. (B): Random Forest classification using gene expression profiles. Table S1. Corresponding protein functions of all interactions between S.pyogenes and human genes in monomicrobial infections. Table S2. Corresponding protein functions of all interactions between S.pyogenes and human genes in polymicrobial infections. Table S3. Corresponding protein functions of all interactions between P.asaccharolytica and human genes in polymicrobial infections. Table S4. Corresponding protein functions of all interactions between E.coli and human genes in polymicrobial infections
Genes (18): PLIN2 IL18R1 NRSN1 LAPTM5 TFRC HSPA5 SIAE IL1R2 STAB1 LDHA LRRFIP1 LRRK1 HSP90B1 HINT3 CD55 ZNF354B MAP3K20 EIF4A2

Column: 12916_2022_2355_MOESM1_ESM.docx-1-Human_gene
Genes (18): ZPR1 TXNIP GOLGB1 IL18R1 STAG2 STAT1 ZNF302 FKBP5 PCSK5 POSTN SIAE CHD2 SFPQ TAF1D ZNF354B KYNU CXCL5 CXCL9

Column: 12916_2022_2355_MOESM1_ESM.docx-2-Human_gene
Genes (12): CD163 TGFBI KYNU HINT3 ANPEP RALGAPA2 SLC11A1 SIAE AKAP13 LCP1 PPIA BCL2A1

Column: 12916_2022_2355_MOESM1_ESM.docx-3-Human_gene
Genes (34): MORC4 SORBS1 TAF1D GNAI2 CFAP54 RPL7A EIF4A2 KPNA5 SACK1A EIF4G2 ASTN2 LRRK1 FAM241A ATP9B ZPR1 ACTG1 TBC1D8B RPAP2 UBR5 SRRM2 SULT1B1 BLOC1S6 KIAA1328 ANXA2 NOPCHAP1 STAG2 CYSLTR1 HINT3 SF3B1 ZNF302 FRK MIPOL1 TMEM45A MATR3

Column: 12916_2022_Article_2355.nxml--Gene
Caption: We observed a strong negative association between the human gene Zinc-Finger Protein **3**  Overview of the most relevant human genes obtained from the analysis of host-pathogen gene-gene association networksZFN354BLRRFIP1CD55MT-ND4LCOL3A1COL5A1COL6A2FTH1P2KYNUCXCL5CXCL9TGFBISLC11A1TAF1DTMSB4X
Genes (13): CD55 TGFBI KYNU COL5A1 LRRFIP1 COL6A2 SLC11A1 TMSB4X TAF1D MT-ND4L CXCL9 CXCL5 COL3A1
